Paper: PMC13591964
Gene lists read by software from the paper's tables and supplementary files (Rummagene). Names were converted to human gene symbols, whatever the organism studied; row order is not kept.

Column: v1.xml-Table_3-CD_marker
Genes (15): ANPEP, CD14, CD19, CD2, CD22, CD33, CD34, CD4, CD5, CD7, CD8A, FCGR1A, KIT, MME, PTPRC
